Source: Rummagene, which extracts columns of genes from supplementary tables. Genes are given as human symbols even where the study used another organism, and not in the table's order.

Genes (6): ZNF586, ZNF865, ZNF502, ZNF225, ZNF91, ZNF106
Column: 12885_2023_10779_MOESM1_ESM.docx-0-Supplementary_Table_1_Primer_sequence; 12885_2023_10779_MOESM2_ESM.docx-0-Supplementary_Table_3_Coefficients_of_six_prognosis-related_ZNF_family_genes_in_LASSO_regression
Caption: Total RNA was extracted using Trizol (Cat#9**1**)  Supplementary Table 1 Primer sequence

Paper: PMC10069130
